Paper: PMC3109578
Source: Rummagene, which extracts columns of genes from supplementary tables. Genes are given as human symbols even where the study used another organism, and not in the table's order.

Column: bcr2817.nxml--Gene
Caption: showed stronger evidence of association with ER-positive breast cancer than ER-negative breast cancer (Table **2**)  Twenty-five most significant SNPs associated with ER-positive breast cancer in Swedish and Finnish samplesPPARGC1BCARM1RBM23NCOR2PELP1CCND1NEDD4MED13NCOA1SNW1
Genes (10): NCOR2, CARM1, NCOA1, MED13, NEDD4, PPARGC1B, CCND1, SNW1, PELP1, RBM23
